Gene lists read by software from the paper's tables and supplementary files (Rummagene). Names were converted to human gene symbols, whatever the organism studied; row order is not kept.

Genes (9): DAZL, ZP2, NOBOX, SRY, DDX4, GDF9, ZP3, DPPA3, PUM1
Column: 41598_2020_Article_66609.nxml--Gene_name
Caption: USA at 37 °C in 5% air. Freshly prepared conditioned medium (DMEM supplemented with **2**)  List of primers used in the studyX- and Y- chromosome specific markersAMELOGE-NINSRYPrimordial germ cell specific markersVASASTELLADAZLPUM1SCP3Oocyte specific markersZP2ZP3GDF9NOBOX

Paper: PMC7308273
